Paper: PMC9219655
Gene lists read by software from the paper's tables and supplementary files (Rummagene). Names were converted to human gene symbols, whatever the organism studied; row order is not kept.

Column: antioxidants-11-01171.nxml--Gene_and_ID_Number
Genes (6): NCR3LG1, NQO1, HMOX1, GCLM, ULBP3, GCLC
